Paper: PMC13799933
Gene lists read by software from the paper's tables and supplementary files (Rummagene). Names were converted to human gene symbols, whatever the organism studied; row order is not kept.

Column: v1.xml-Table_2-Gene
Genes (9): CD44, CXCL12, DUSP6, FCER1G, NFKB2, S100A8, S100A9, STAT4, TYROBP
